Paper: PMC12455020
Gene lists read by software from the paper's tables and supplementary files (Rummagene). Names were converted to human gene symbols, whatever the organism studied; row order is not kept.

Column: JEX2-4-e70087.nxml-TABLE_2-Gene
Genes (12): TGM3, SDCBP, COCH, PRDX6, HSPA1A, APOC3, PTPRC, A2ML1, CALML5, ENO1, C16orf54, H2AC19

Column: JEX2-4-e70087.nxml-TABLE_3-Gene
Genes (13): NFIC, PTPRC, CTSD, AMY1B, TGFBI, H4C16, EEF1A1, HBA2, HRG, PRDX6, C4B_2, KCTD12, PRDX1

Column: JEX2-4-e70087-s003.docx-0-Gene
Genes (7): CD9, TSG101, PDCD6IP, PPIA, CD68, B2M, CD81
